Source: Rummagene, which extracts columns of genes from supplementary tables. Genes are given as human symbols even where the study used another organism, and not in the table's order.

Genes (11): TP53 MDC1 MAZ BIRC6 GATA3 GREB1 PLEKHG4B TGOLN2 ZNF626 KMT2C PIK3CA
Column: 41523_2025_793_MOESM3_ESM.xlsx-S2B-Unnamed_0

Genes (265): RHOV MAGEL2 TMEM87A THBS1 FOXB1 DUOXA1 ARHGAP11A OCA2 EPB42 LRRC57 GABRG3 LEO1 ACTC1 GOLGA8J TMCO5A DUOX1 PATL2 SERF2 SNURF TGM7 USP8 NUTM1 MYO5A ATP8B4 FGF7 MYEF2 COXFA4L3 RSL24D1 MFAP1 WDR76 SLC27A2 CDIN1 GPR176 ARPP19 INAFM2 GOLGA8M JMJD7 SLC30A4 GATM CKMT1B CTDSPL2 SLC12A1 MTMR10 SPPL2A RMDN3 AP4E1 NIPA1 CHAC1 STARD9 STRC ZSCAN29 DUOX2 SCG3 DMXL2 GOLGA6L22 SECISBP2L TUBGCP5 GOLM2 LIPC GOLGA8F CYFIP1 MKRN3 GABRB3 GREM1 BUB1B TCF12 PLA2G4D TRPM7 OTUD7A HYPK RORA CYP19A1 INO80 PLA2G4F BLOC1S6 POLR2M NEDD4 GLDN MNS1 CCPG1 EID1 MEIS2 ENTREP2 AQP9 MINDY2 TSLIG3B PPIP5K1 FAM81A PGBD4 PIERCE2 EMC4 VPS18 SLC24A5 KNL1 SPRED1 GOLGA6L1 DTWD1 GOLGA8N WDR72 RASGRP1 SORD BAHD1 FAN1 UNC13C TJP1 TEX9 GTF2A2 DNAAF4 MYO5C JMJD7-PLA2G4B RTF1 GOLGA8K GOLGA8H TP53BP1 FAM227B DISP2 GNB5 PYGO1 PLA2G4B NOP10 PIGB EHD4 ONECUT1 CAPN3 NIPA2 ARHGAP11B RFX7 LYSMD2 MYO1E AQR EMC7 GOLGA8S TGM5 SPINT1 CTXN2 CEP152 GCNT3 CDAN1 TRPM1 ITPKA ZNF770 CGNL1 GABPB1 VPS39 KNSTRN FMN1 TUBGCP4 GCHFR CHP1 RPAP1 MAPDA ALDH1A2 RNF111 GOLGA6L2 TMEM62 GOLGA8O AFG2B GCOM1 OIP5 ZNF106 SNAP23 GOLGA8R CHRNA7 SERINC4 PPP1R14D UBE3A ATOSA KLF13 ICE2 SRP14 NDN ADAM10 COPS2 CCNDBP1 PHGR1 FBN1 BNIP2 HERC2 MAPK6 NPAP1 GALK2 LPCAT4 SLTM TTBK2 GABRA5 CHRFAM7A ANXA2 CCDC32 EXD1 RYR3 EIF3J ZFYVE19 BUB1B-PAK6 ELL3 EIF2AK4 GANC PDIA3 CKMT1A SNRPN NDUFAF1 DUT MGA TYRO3 FRMD5 ANKRD63 MYZAP RPUSD2 APBA2 LTK HAUS2 PRTG CHRM5 SLC12A6 SHC4 CATSPER2 IVD TRIM69 GJD2 HDC C15orf62 RAD51 PIGBOS1 GOLGA8G USP50 TIPE3 CCNB2 TERB2 TMOD3 SPG11 MAP1A SLC28A2 ATP10A DLL4 SHF PLA2G4E DPH6 SEMA6D PLCB2 ZNF280D UBR1 CCDC9B B2M PAK6 GOLGA8B GOLGA8T GOLGA6L7 TMOD2 NSMCE3 FSIP1 GOLGA8A SQOR LCMT2 CHST14 DUOXA2 BCL2L10 SPTBN5 LDHAL6B BMF MAPKBP1 NUSAP1 AVEN KATNBL1 SCG5 RAB27A DNAJC17
Column: 41523_2025_793_MOESM3_ESM.xlsx-S2C-Unnamed_1

Genes (340): TMEM45B IGSF9B CHEK1 CHORDC1 CASP1 AMOTL1 FOXR1 ZBTB44 POU2AF3 GRIK4 TRIM29 ROBO4 TRIM49C FAT3 TYR DIXDC1 ZC3H12C ADAMTS8 REXO2 ZBTB16 EED PIWIL4 C1QTNF5 DRC12 HEPHL1 CFAP300 RNF26 OR8B3 KIRREL3 NNMT USP28 HINFP CEP164 PUS3 OR8G5 BIRC3 BCL9L SIDT2 C11orf65 IL18 TTC36 OR6T1 B3GAT1 NHERF4 NXPE4 UPK2 GRAMD1B ARHGAP42 DDIAS OR8D1 THY1 BCO2 BIRC2 ESAM UBASH3B SMIM35 ANKK1 PRDM10 OR8D4 ALKBH8 TAF1D FAM181B C11orf52 TMEM225 IZUMO1R SIAE BARX2 TMEM218 THYN1 USP2 NRGN RBM7 MMP7 NLRX1 ACAT1 CCDC83 CD3D KDM4E NXPE1 DDX6 CCDC90B SYTL2 SDHD MRE11 PATE2 HSPA8 ZNF202 APOC3 C11orf87 PKNOX2 APLP2 ARHGAP32 APOA5 STT3A DDI1 ZW10 SORL1 OR8A1 TMEM25 PRSS23 PCF11 KMT2A FZD4 ST3GAL4 ANGPTL5 VWA5A SC5D CADM1 UBE4A VSTM5 BUD13 BLID EXPH5 MTMR2 IL10RA POGLUT3 C11orf71 TMEM135 OR8B2 CEP126 TREH ALG9 CEP57 DCPS NTM HSPB2 OR8D2 SCN2B CFAP68 NCAPD3 ELMOD1 CNTN5 CWF19L2 DDX10 GLB1L2 PLET1 ACRV1 ACAD8 CRTAM DDX25 JAML RDX BSX ETS1 PGR ST14 FYRD1 TECTA TIMM8B TRAPPC4 OR6M1 SIRAL1 GUCY1A2 RPUSD4 PPP2R1B OPCML NECTIN1 OR10G8 TMEM123 TIRAP CARD16 TTC12 JRKL SIK2 FXYD6-FXYD2 TRIM64B FAM76B MMP8 CCDC81 CASP12 CARD18 TAGLN DLG2 OR10S1 VPS11 APOA4 DSCAML1 CWC15 ZPR1 MED17 CASP4 HYLS1 PATE4 GRIA4 PATE1 DPAGT1 MSANTD2 PANX3 PDGFD CENATAC MMP27 ENDOD1 HOATZ OR8B8 NKAPD1 HIKESHI PAFAH1B2 LAYN CUL5 YAP1 MTNR1B ME3 MMP3 VSIG2 KCNJ5 NFRKB SCN4B CLDN25 APOA1 RAB39A RAB30 TBCEL ATM PCSK7 SESN3 OR8B4 TRIM77 SCN3B CTSC ABCG4 TLCD5 NAALAD2 PTS CD3E TRIM49D2 CCDC82 MAML2 HMBS TRIM64 ARCN1 TMEM126B AASDHPPT TMEM126A FXYD6 KDM4D BKGD ANKRD49 GLB1L3 OR8G1 SNX19 MMP1 EI24 H2AX FOXRED1 OAF SPA17 FLI1 RNF214 SRSF8 JHY CDON NCAM1 CXCR5 C11orf97 VPS26B KBTBD3 CBL OR10G4 CCDC89 NXPE2 NPAT ROBO3 MMP20 SLN FUT4 PATE3 JAM3 TRPC6 CD3G SRPRA GPR83 HEPACAM OR10G7 ARHGAP20 DYNC2H1 SIK3 TMPRSS4 PRCP MCAM GRM5 PANX1 MMP12 UBTFL1 MPZL3 CREBZF CRYAB PHLDB1 DRD2 BTG4 DCUN1D5 SLC37A2 FEZ1 MSANTD4 OR10G9 TRIM49D1 TEX12 FDX1 IFT46 KCNJ1 TRIM49 SLC36A4 MPZL2 NOX4 SMCO4 RAB38 ARHGEF12 PICALM HEPN1 CLMP OR8B12 HYOU1 ADAMTS15 TMPRSS13 HTR3B BACE1 MMP13 SLC35F2 SPATA19 DEUP1 CCDC15 OR6X1 CASP5 POU2F3 SLC37A4 HTR3A POU2AF2 POU2AF1 CEP295 ATP5MG RPS25 MMP10 FDXACB1 OR4D5 FXYD2 TP53AIP1 C2CD2L PIH1D2 ANKRD42 DLAT TMPRSS5
Column: 41523_2025_793_MOESM3_ESM.xlsx-S2C-Unnamed_2

Genes (70): WDR18 TCF3 GAMT ELANE KLF16 FGF22 EFNA2 POLRMT SPMAP2 C2CD4C ARHGAP45 BTBD2 SCAMP4 CIMAP1D MED16 PRSS57 TPGS1 UQCR11 PLPP2 NDUFS7 PLK5 MISP FAM174C POLR2E CFD FSTL3 HCN2 PCSK4 RNF126 CNN2 REXO1 ARID3A MADCAM1 MIER2 KISS1R ATP8B3 CIRBP SHC2 REEP6 STK11 DAZAP1 AZU1 ONECUT3 OR4F17 MKNK2 ABCA7 RPS15 C19orf25 PLPPR3 GRIN3B GPX4 ADAT3 CBARP BSG MBD3 CSNK1G2 MEX3D ADAMTSL5 GZMM ATP5F1D CDC34 MIDN PALM TMEM259 ABHD17A SBNO2 PRTN3 R3HDM4 APC2 PTBP1
Column: 41523_2025_793_MOESM3_ESM.xlsx-S2C-Unnamed_3

Genes (399): PPIL6 C6orf118 ZBTB2 FNDC1 ANKRD6 COL10A1 FAM135A CLVS2 AKAP7 FRMD1 TTLL2 TTK VNN1 WTAP EEF1A1 PACRG RARS2 RNGTT FBXO30 QKI POU3F2 ATG5 AHI1 TBX18 HTR1E QRSL1 ADGB ESR1 FBXO5 IL22RA2 RAET1G POPDC1 ORC3 CNKSR3 GJA1 POPDC3 KLHL32 CD164 MTCL3 EZR TENT5A DPPA5 SLC35A1 GRIK2 CCDC170 IYD PNLDC1 L3MBTL3 CCNC CCDC28A SLC17A5 NOX3 SUMO4 PBOV1 CENPW RAET1E HINT3 PDE10A TRAF3IP2 MAS1 CALHM4 ULBP2 TPBG AIG1 EYA4 RPF2 SASH1 CDK19 BCKDHB AKAP12 PREP REPS1 SPACA1 RPS12 ZUP1 OR2A4 SYTL3 SNX14 SLC2A12 PHF10 ECHDC1 KCNQ5 TIAM2 FBXL4 RIMS1 MOXD1 BCLAF1 CEP162 DDO ZDHHC14 GPR31 TAGAP GJB7 GINM1 RAET1L MEI4 MYO6 SCML4 FUCA2 SLC60A2 PPIL4 SYNCRIP PKIB RPS6KA2 VTA1 MICAL1 FAM120B COL12A1 MTO1 RMND1 TCP1 PLG SERAC1 GOPC MAP3K7 CEP57L1 OGFRL1 CD109 TRMT11 CALHM5 UNC93A PRR18 GPRC6A MTRF1L AKIRIN2 PDE7B MCM9 PSMB1 OLIG3 THBS2 TULP4 FYN SMAP1 IMPG1 UBE2J1 CCN6 CTAGE9 RNF217 HDAC2 DLL1 LPA HACE1 TAAR9 ADAT2 SLC22A3 STX7 RFX6 UBE3D SLC22A1 KATNA1 IRAK1BP1 ELOVL4 SOBP SAMD3 FOXO3 OPRM1 HSF2 CCN2 NHSL1 LTV1 ACAT2 FAM162B SLC18B1 TAAR1 MANEA MCHR2 MED23 CFAP206 TUBE1 AFG1L RAB32 ERMARD RGS17 KIAA0408 GABRR1 RNASET2 TAAR2 PRDM1 TMEM242 NKAIN2 CCR6 PLEKHG1 PEX3 TCF21 SIM1 PRKN TAAR8 TMEM244 LIN28B GABRR2 PGM3 SLC35D3 TSPYL1 RWDD1 SMIM8 SF3B5 MRPL18 CITED2 ULBP1 TMEM181 PHIP STXBP5 DYNLT1 SLC22A2 TAB2 EPHA7 SNAP91 ZC2HC1B BEND3 NT5E DCPH1 TSPYL4 PNISR NUS1 SMPDL3A CYB5R4 MTRES1 GRM1 NUP43 TRDN LYRM2 SFT2D1 DOP1A SESN1 NR2E1 TAAR6 PLN FRK TMEM200A AK9 FAXC LCA5 SNX9 MAP3K4 EPM2A ADGRG6 DSE KHDC3L TRAPPC3L MAN1A1 ECT2L GPR63 COQ3 ASF1A IBTK ZNF292 HEBP2 TNFAIP3 RSPH4A HTR1B VGLL2 HEY2 SMPD2 C6orf163 SDHAF4 C6orf120 WDR27 WASF1 NMBR COX7A2 ARMC2 SAMD5 C6orf58 ULBP3 TBXT CEP85L RRAGD RWDD2A RIPPLY2 SCAF8 LRP11 CDC50A MYCT1 ME1 FIG4 PLAGL1 ROS1 ARFGEF3 REV3L MTFR2 DYNLT2 GTF2H5 SRSF12 TAAR5 FUT9 PM20D2 MAP3K5 IFNGR1 LAMA2 OOEP ARG1 HECA FHL5 PEX7 PDCD2 SERINC1 AMD1 SOD2 HIVEP2 THEMIS PERP HS3ST5 PPP1R14C NCOA7 ENPP1 FAM184A CGA IPCEF1 SMLR1 SYNE1 SENP6 PRDM13 PRSS35 MARCKS NT5DC1 FILIP1 RSPO3 LATS1 IGF2R ENPP3 HMGN3 VNN2 ASCC3 CEP43 PHACTR2 USP45 ZC3H12D SYNJ2 ZBTB24 GTF3C6 CNR1 RFPL4B SLC22A16 GJA10 CDC40 EPB41L2 UFL1 TXLNB PTPRK CD24 SHPRH TBPL1 MRAP2 KHDC1L KIF25 CLDN20 MMS22L ARID1B KHDC1 TBC1D32 MAP7 NDUFAF4 RTN4IP1 FABP7 RSPH3 PDSS2 VIP KPNA5 SMOC2 ALDH8A1 ABRACL SH3BGRL2 UST FAM229B TPD52L1 AGPAT4 B3GAT2 SGK1 RNF146 DACT2 CALHM6 GPR6 SNX3 MTHFD1L HDDC2 TFB1M MYB ARHGAP18 DCBLD1 DDX43 TBP BACH2 MPC1 IL20RA OSTM1 MDN1 PNRC1 SLC35F1 STX11 AFDN UTRN SEC63 LAMA4 PCMT1 CASP8AP2 HBS1L CGAS SLC16A10 METTL24
Column: 41523_2025_793_MOESM3_ESM.xlsx-S2C-Unnamed_4

Genes (640): EFNB1 MOSPD1 DMRTC1 GABRE VSIG4 TKTL1 FAM236A MAGT1 PRPS1 CT45A9 PABPC5 RPL36A-HNRNPH2 RNF113A NLGN3 PGAM4 RHOXF2 AGTR2 RTL3 MAGEC1 ZNF275 ZC3H12B CRIPTO3 IGSF1 TCEAL9 UPRT AMMECR1 TCEAL4 FMR1 DNASE1L1 DUSP9 AWAT1 STK26 NALF2 ARMCX5-GPRASP2 CYLC1 MAGEE1 IGBP1 CCDC120 SSR4 OGT FAM199X PCDH19 XAGE1B ARR3 CD40LG FAM120C IDS PABIR3 TMSB15A CPXCR1 GPR50 SOWAHD RNF128 MAGIX MAGEA4 GAGE2D MAGED4 INTS6L H2AB1 POF1B BCORL1 RPL39 SSX1 RBM41 ZNF75D FAM156B ARHGAP4 SAGE1 SUV39H1 IL2RG RENBP RBMX CT45A5 IRS4 RLIM TIMM17B SSX2B ARMCX2 KDM6A FLNA NAA10 MAGED2 UBA1 VSIG1 NKAP SPANXN5 OPHN1 THOC2 TRMT2B RTL4 ALG13 LDOC1 ERAS TEX28 TENT5D XAGE3 STAG2 KANTR GAGE2A TENM1 BEX1 GPR174 MAGEA11 PABIR2 HTATSF1 PAGE2 DIAPH2 BRS3 FAM133A ATP2B3 CT45A6 HMGB3 ATP1B4 CT55 OPN1LW MORC4 MAGEH1 MORF4L2 SNX12 SLC25A43 SRPX2 AIFM1 GAGE12J ZCCHC13 EOLA2 CCNB3 KLHL13 ZNF182 PJA1 SERPINA7 MBNL3 ARMCX1 HNRNPH2 GDPD2 PAK3 HSD17B10 SPANXN4 DCAF12L2 TSPAN6 ARMCX6 LAGE3 OPN1MW GPR119 ETDB RAB33A H2BW2 SATL1 SYN1 NEXMIF TCEAL6 HSFX1 RP2 SYTL4 F9 GLA GDI1 CLCN5 CT45A10 BMP15 C1GALT1C1 CSTF2 SMIM10L2A TNMD UBE2NL RPA4 PLP2 LAS1L F8 CT47A6 DCX SLC25A53 MAGEC3 DUSP21 FAAH2 ZXDB TREX2 PNCK SPANXA1 GRIA3 BRWD3 COL4A5 SLC25A14 FHL1 PABPC1L2A SLC6A8 SPIN2B AFF2 SLITRK2 MTMR1 NXF3 SPACA5 ARHGAP36 GAGE12E SLC7A3 GPRASP1 XAGE5 KLHL4 TBC1D8B PDZD4 ENOX2 NDUFB11 IDH3G MMGT1 NUDT10 CT47A12 RAB9B RAB41 TAF1 RTL9 FATE1 RPL10 CEP290 NHSL2 WNK3 SPACA5B APOOL GRIPAP1 FAM3A HDAC6 GPRASP3 PABPC1L2B GAGE12C ARMCX4 TMEM185A RAB39B IL9R XKRX ARAF UBQLN2 OTUD5 NXF2 NSDHL TRPC5OS TCEAL5 TEX13A MAGEA1 H2BW1 CT47A11 ZNF280C GABRQ CLIC2 GAGE10 CCDC22 RIPPLY1 SPANXN1 LRCH2 ZDHHC15 MAGEA10 SMARCA1 EBP TEX13B HDAC8 PLXNA3 BCAP31 YIPF6 ZIC3 NAP1L3 HMGN5 PGRMC1 BEX5 KDM5C GAGE12G IL13RA1 SMIM9 RTL5 GAGE12I CHM DOCK11 RPS4X CT45A3 AVPR2 ZMYM3 CSAG1 SMIM10L2B TEX11 SLC25A5 PWWP3B SLC6A14 KIF4A RIBC1 GAGE8 VAMP7 KRABD4 PBDC1 TBC1D25 ASB12 CUL4B UBE2A KLF8 MAGEA8 RTL8A ZNF449 NXT2 PPP1R3F DCAF12L1 HCFC1 ERCC6L CDX4 PRAF2 ZNF81 TMEM164 PAGE5 MCF2 ACTRT1 ARHGEF6 HUWE1 TMLHE SPIN3 CXCR3 TEX13C ACSL4 NLRP2B MAGEC2 ZNF41 MTM1 UXT XAGE2 ATP6AP1 BEX2 GAGE7 ARL13A NKRF DGAT2L6 AMOT ABCD1 ATRX FOXR2 KIAA1210 XPNPEP2 ZNF185 ZNF674 WAS MAGEA9B NDUFA1 APEX2 TFDP3 KCND1 AR PASD1 TBX22 PCSK1N PAGE4 CHRDL1 WDR44 CETN2 CT47A7 GAGE12B ESX1 CT47A2 TGIF2LX PAGE1 CAPN6 GAGE2B ITGB1BP2 TIMP1 CT47A10 JADE3 MAGEE2 NBDY ZMAT1 PQBP1 CTAG1A GAGE12F VGLL1 RHOXF1 MPP1 CT45A1 OPN1MW3 ALAS2 IL13RA2 RAB40AL PNMA3 GLOD5 FOXO4 GLUD2 ABCB7 APLN SLC9A6 DRP2 RRAGB GAGE6 SMC1A SPRY3 STARD8 OCRL SERTM2 IL1RAPL2 PHF6 CXorf66 GAGE4 SOX3 CT47A3 TCEAL3 FAM156A TCP11X2 VBP1 EDA2R CHIC1 SLC16A2 LONRF3 IKBKG GJB1 DACH2 EOLA1 HPRT1 MAGEA2B FTSJ1 SPANXC PRRG3 FUNDC2 ADGRG4 CT47A8 ZC4H2 GAGE13 SLC10A3 RTL8C GSPT2 CFP CT47A4 COX7B USP27X EZHIP PIM2 GPKOW TIMM8A WDR13 L1CAM CITED1 CT83 H2AB2 SSX7 CXorf49 RBMXL3 XIAP BEX4 GPR101 CXorf65 RGN ZCCHC12 LHFPL1 CTAG2 ZNF157 HS6ST2 PHF8 MCTS1 G6PD VCF2 PLS3 ARMCX3 OPN1MW2 TRPC5 SHROOM4 SPANXN3 PNMA5 UPF3B SLC35A2 OTUD6A DGKK FAM50A USP11 RPS6KA6 PSMD10 SSX4 GAGE12D GABRA3 VMA21 SYP AWAT2 GNL3L SLC38A5 CT47A5 SPANXN2 SRPK3 RBM10 RPL36A RAB40A GAGE2E LOC101059915 KCNE5 TSC22D3 PNMA6A COL4A6 TRO LUZP4 TCEAL8 NUDT11 FMR1NB UBL4A MSN EDA MED12 CENPI LOC100533997 SSX4B MID2 CT45A7 AMER1 CT47B1 SPIN2A HSFX2 TMSB15B GUCY2F ITM2A NRK CCNQ FGD1 GCNA SSX3 GAB3 TSPYL2 NUP62CL ZXDA PLXNB3 PIN4 CSAG3 GAGE2C NAP1L2 ITIH6 RADX ZNF630 CNGA2 LAMP2 MAGED4B FRMD7 DKC1 ZNF711 F8A2 CT47A1 MAGEA2 PCDH11X LPAR4 TCEAL7 FOXP3 ZDHHC9 SMIM10 TMEM255A TMEM35A P2RY10 BRCC3 IQSEC2 P2RY4 SEPTIN6 CD99L2 DIPK2B F8A1 MAGEA3 ATP7A GPR173 SH2D1A TSR2 DNAAF6 NOX1 PRICKLE3 MAGEA12 PGK1 MAGEA9 POU3F4 PLP1 CDK16 DLG3 UTP14A NONO SPANXD ZFP92 HAUS7 RBMX2 MTMR8 ARHGEF9 SLC9A7 MAMLD1 USP26 ZCCHC18 CHST7 IRAK1 TCEAL1 TAF7L MECP2 GPC3 PORCN MAGEA6 TMEM31 FGF16 MAGED1 FGF13 HTR2C MTCP1 FRMPD3 TCEAL2 GATA1 PFKFB1 ATP11C STEEP1 SPANXB1 WDR45 TFE3 OR13H1 PAGE3 GPRASP2 CT45A2 PRR32 BTK ZBTB33 BGN ATG4A ELK1 SSX5 PLAC1 CYSLTR1 RTL8B SH3BGRL GAGE5 SSX2 PDZD11 RBM3 TMEM187 PAGE2B GPC4 PHKA1 GAGE1 CLDN2 SASH3 SLITRK4 TAF9B ARMCX5 EMD ELF4 MAP7D3 RAP2C AKAP4 CXorf51A CACNA1F AKAP14 CMC4 HDX CENPVL1 SPIN4 CCDC160 BEX3 USP51 HEPH
Column: 41523_2025_793_MOESM3_ESM.xlsx-S2C-Unnamed_5

Genes (224): PRSS33 ZNF263 CCNF DNASE1L2 CAPN15 TRAP1 TRAF7 HS3ST6 PGP JMJD8 HAGHL MSLN LITAF NUBP1 TBL3 RBFOX1 SLX4 TPSG1 TMEM114 PGAP6 ZNF598 NLRC3 RHBDF1 NTN3 OR1F1 CCDC78 PAQR4 IFT38 GNG13 TPSB2 ZSCAN10 CREBBP PRSS27 RHBDL1 RPS2 PKMYT1 ZSCAN32 HAPSTR1 MLST8 SHISA9 SYNGR3 SRRM2 METTL26 SOX8 RSL1D1 MGRN1 THOC6 ELOB GSPT1 CACNA1H BAIAP3 ZNF200 FAHD1 EMP2 CLEC16A KREMEN2 IL32 SNRNP25 ZNF500 CASKIN1 TMEM186 SNX29 PLA2G10 SNN TIGD7 NPW TBC1D24 HBZ TNP2 NDUFB10 C16orf96 NPRL3 CIAO3 HAGH FLYWCH2 CORO7 PTX4 METTL22 IGFALS SPSB3 PRM2 SMIM22 MSRB1 TPSD1 CLDN6 C16orf89 METRN UBE2I PDIA2 FAM234A FBXL16 PMM2 CPPED1 MAPK8IP3 UQCC4 HBA1 PPL ERCC4 GFER KCTD5 ZNF213 NMRAL1 MEIOB TEDC2 CARHSP1 HBQ1 PRSS21 GREP1 CCDC154 BFAR DEXI TSR3 UBALD1 LMF1 DNAAF8 ADCY9 GRIN2A TEKT5 DNAJA3 ATF7IP2 EEF2KMT NUDT16L1 DNASE1 HCFC1R1 ATP6V0C ANKS3 ECI1 PARN TNFRSF12A MCRIP2 AXIN1 ZNF75A CIITA UBN1 PRSS22 AMDHD2 PAM16 RNPS1 MRPS34 STUB1 CHTF18 SSTR5 ZC3H7A BRICD5 PDPK1 ANTKMT CLDN9 NTHL1 WFIKKN1 TVP23A PKD1 EME2 SOCS1 NAGPA ALG1 GNPTG LUC7L POLR3K C1QTNF8 BICDL2 PRSS41 VASN TMEM204 CORO7-PAM16 ABAT WDR90 ARHGDIG CLCN7 C16orf90 PIGQ MRPL28 RAB11FIP3 E4F1 ZNF205 IFT140 RAB26 RPL3L MEFV ZNF174 PRM3 MPG HMOX2 HBA2 HBM NUBP2 OR2C1 RHOT2 TFAP4 USP7 TXNDC11 RPUSD1 UNKL FLYWCH1 NHLRC4 GLIS2 NHERF2 MMP25 TNFRSF17 CRAMP1 MRTFB ZNF597 WDR24 GLYR1 PRR35 CEMP1 ROGDI ZG16B NME4 DECR2 NOXO1 TSC2 RAB40C RGS11 SEC14L5 RNF151 PRM1 RMI2 ABCA3 SRL TELO2 NME3 NAA60 TPSAB1 CDIP1
Column: 41523_2025_793_MOESM3_ESM.xlsx-S2C-Unnamed_6

Genes (17): APCS CXCL12 IRS2 ESR1 PGK1 HSPA1B ATM MMP19 ELN IRS1 TIMP3 QPCTL FERMT1 CADPS2 ALOX5 PITPNA LYZ
Column: 41523_2025_793_MOESM4_ESM.xlsx-S3B_DEP-Unnamed_0

Genes (106): TP63 ZNF711 SHISA9 SACK1B TMPRSS3 HAPLN1 MSMB GABRP H3C10 FERMT1 TFPI2 SLC27A6 KNDC1 BAIAP3 KRT23 TRMT9B RHBG SLC46A2 NTN1 WT1 TFDP3 GDF10 EPYC IGSF9B SYTL5 TRH NLRP12 CIDEA TSLP GRIA4 GPR143 BRINP1 PNLDC1 WDR17 DCX CLEC5A TRIM31 AREG SOSTDC1 TFF1 TNNT3 IGSF1 UNC5A HTR1D CERS3 IGFL2 HPSE2 LRRC14B IL20 RIMS2 SMC1B FOXI1 SAMD13 LRFN5 MUC15 TRIM72 MRAP2 FAM135B CALML3 SIM2 CYP4X1 NCCRP1 SPATC1 KLK6 PLCXD3 ASTN1 SERPINB5 SGCG PTCHD1 PGCKA1 PPP4R4 EFHC2 TCN1 CP KEL DEFB1 ESR1 RANBP3L GREB1 CALB2 GAD1 CHRDL1 PNMT SOX11 GAL3ST2 JCHAIN CHAD TPSG1 RAET1E FRAS1 GFRA3 WSCD2 PRKAA2 VEGFD SULT1C2 CYP4Z1 NWD1 CA3 CDH7 AMPH HOXC13 DAB1 SIK1 COL17A1 FAM177B FAT2
Column: 41523_2025_793_MOESM4_ESM.xlsx-S3E_TCGA_DEG-Unnamed_0

Genes (28): IGSF21 LDHB CEMIP FBN2 PCDH18 H3C10 H4C15 SUMO2 COL17A1 GRB14 ITPRIPL2 H2AC6 CDCA5 RGS11 GINS2 H2BC5 PRMT1 C6orf141 SYT17 CCN1 H2AC19 H1-2 TAT UBE2C TFF3 H2BC12 H2AC20 SMARCD2
Column: 41523_2025_793_MOESM4_ESM.xlsx-S3F_METABRIC_DEG-Unnamed_0

Genes (8): MYLK PRKACA CDK2 ROCK1 AKT1 MAPKAPK2 CDK1 PRKD1
Column: 41523_2025_793_MOESM5_ESM.xlsx-S4F_Kinase_Phos-Unnamed_0

Genes (62): RANBP2 MAPT NDRG2 RALY FLNC BACC1 CCDC6 MARK2 NUCLEOLIN FLNA TBC1D4 PLEC LMNB1 LSP1 SF3B1 AHNAK RPS3 MYL9 SLC9A1 NUP50 CDK7 NAGK SRRM2 RAF1 UBAP2L PRKAR1A LARP1 DPYSL3 VCPIP1 MYL12B LATS1 POLR2A EML3 SNRNP70 LMNB2 LRWD1 RTN4 NUCKS1 CDK16 GSK3A PTPN12 SCRIB EEF1D SUPT5H EMD HDAC7 RCC1 HSPB1 NEDD4L TERF2IP NDRG1 RABEP1 SQSTM1 VIM PIKFYVE SUN2 TAGLN2 NPM1 EIF4G1 CEP131 ARHGEF6 LMNA
Column: 41523_2025_793_MOESM5_ESM.xlsx-S4F_Kinase_Phos-Unnamed_1

Genes (6): CDK1 PRKDC AKT1 PDPK1 PRKACA CDK6
Column: 41523_2025_793_MOESM5_ESM.xlsx-S4G_Kinase_RPPA-Unnamed_0

Genes (27): EIF4EBP1 RB1 ATR FOXM1 RPS6KB1 GSK3B AKT1 AURKA H2AX MAP3K5 CDKN1B NPM1 PDPK1 MDM2 PPP1CA HSPB1 RAF1 BCL2 YAP1 TP53 PKN1 AKT1S1 FOXO1 VASP MTOR NOS3 GSK3A
Column: 41523_2025_793_MOESM5_ESM.xlsx-S4G_Kinase_RPPA-Unnamed_1

Genes (23): SGK3 CDK1 ROCK1 PLK1 DAPK3 CAMK2G DAPK1 ILK ATR IGF1R CDK2 EGFR PDK1 ZAP70 CDK11A TTK CDK5 CDK4 CSK ROCK2 CDK6 GSK3A CDK7
Column: 41523_2025_793_MOESM5_ESM.xlsx-S4H_network-Unnamed_0

Genes (28): ABL1 MAP2K2 MDM2 TP53BP1 CDK11B PTPRC SF3B1 CHEK1 PDPK1 DAB2 KIF4A LCP2 NPM1 MAP2K1 LIG1 AHNAK NUCLEOLIN MAPT AR GSK3B MYL12B FOXM1 CLASP2 PPP1R12A SHC1 CTNNB1 VIM MYC
Column: 41523_2025_793_MOESM5_ESM.xlsx-S4H_network-Unnamed_1

Genes (55): CD72 MET CD44 CTAG1B CD180 EPCAM LY6G6D IGF1R IL3RA CD79A PTK7 CCR7 CD74 ERBB2 CD46 CD24 FLT3 CD79B ANTXR1 TACSTD2 ICAM1 PROM1 MELTF MAGEA3 CD38 CD37 CSPG4 EGFR MSLN CT83 CRIPTO NECTIN4 ROR2 FUT3 LY6E TFRC CD33 EDNRB GPNMB FOLR1 SLC39A6 NCAM1 ITGB6 ERBB3 ROR1 MAGEA1 CD70 MUC1 AXL CD22 TNFRSF17 CD19 TNFRSF8 CR2 SDC1
Column: 41523_2025_793_MOESM6_ESM.xlsx-S5A-Unnamed_0

Genes (16): CD72 CD37 CD44 MET ICAM1 SLC39A6 CD22 CD74 CD79A CSPG4 LY6E CD46 CD33 EDNRB EGFR ROR2
Column: 41523_2025_793_MOESM6_ESM.xlsx-S5B-Unnamed_0

Genes (198): CREB1 NOS3 ALDH1A1 RAF1 MSH2 INPP5D IRF3 ERG SMAD2 IGFBP7 PPP1CA H3-3A HLA-F MYD88 TACSTD2 PRKCA SOCS1 BCL2 JUN ESR1 ERBB3 GSK3B TYK2 CSF1R IRAK2 IL6 TNF MAP3K5 PPP1CB CCNB1 NFKBIA TIMP2 NOS2 TUBB3 VASP NQO1 MAP3K7 PAK2 LCN2 LCN1 YAP1 STAT1 PDPK1 IL10 ATG12 IGF1R FGFR1 NPM1 BCL2L1 PTEN TP53 TSC2 FN1 NOTCH1 ACTB LRG1 BIRC5 MSH6 CDK4 PARP1 PTPN11 STAT3 AXL ADD3 PLA2G4A CHEK2 ABL1 RB1 CFL1 RPS6 HSP90AA1 MMP9 NFATC1 VAV1 GRB2 RPS6KA2 EZR MARCKS MMP11 RPS6KB1 CTNNB1 CHEK1 RPS6KA1 IRS1 KIT IRAK3 MAP2K1 PRKACA MDM2 EIF4EBP1 BMX SPP1 HDAC6 NFE2L2 ATG5 ATM NR3C1 STAT6 EIF2S1 JAK1 HSPB1 MET ERBB2 MST1R TNFRSF1A AKT1S1 CAV1 CTSB ERCC1 CXCL8 HDAC4 BECN1 BRAF CRK TLR4 LCP2 CDKN1B NEDD8 MLH1 CDK6 ATF2 MAP1LC3B FYN ALK DKK1 BAK1 HDAC3 ANXA2 STAT5A HMGB1 EGFR CASP9 MAPK8 CD274 MYC PTK2 CD276 CCNA2 MKI67 VIM HIF1A PIK3CG PTK2B SPTAN1 TAB2 INSR RET KDR ARRB1 MTOR PLK1 H2AX CDKN1A ATR EGR1 AR AKT1 PDGFRA PTGS2 BAD ICAM1 CCND1 SGK1 BAX SYK TIMP3 PRKAA1 RELA VAV3 RASGRF1 PTPN6 FOXM1 MMP14 PDPN SHC1 PRKAA2 ERBB4 RPS6KA5 ANXA1 RPS6KA3 CDK2 PDGFRB HDAC1 H4C1 ACACA PLCG1 SRC LRP6 CASP3 ELK1 CDC25A NUMB STK11 CDKN2A CRKL FOXO1 CASP7 GAPDH
Column: 41523_2025_793_MOESM6_ESM.xlsx-S5C_RPPA-Unnamed_1

Genes (218): CFL1 RPS6KA5 STAT5A NR3C1 ANXA1 MAP1LC3B CCNA2 MAPK8 RPS6 JAK1 ATR PLCG1 MMP14 YAP1 TWIST1 PLK1 ADD3 H3-3A HRAS BAK1 PIK3CG GSK3B IRF3 PPP1CB VAV3 YWHAZ PLA2G4A HLA-F TYK2 ARRB1 MKI67 STK11 STAT6 MAP3K7 NPM1 IL10 MYD88 DKK1 HSPB1 RASGRF1 CTNNB1 NFKBIA GRB2 CAV1 AKT1S1 HLA-DRB1 LCN2 RB1 TAB2 KDR PDGFRA MLH1 NUMB EZR ERG ELK1 HSP90B1 IRAK2 EIF4EBP1 CDKN1B AXL FN1 BECN1 SPTAN1 RPS6KA1 MSH2 CASP3 TACSTD2 BCL2L1 H3C1 CD274 MST1R ANXA2 EGR1 H2AX CREB1 NOS2 FOXM1 CDK2 ALK PPP1CA PRKCI PRKCA INSR PAK2 HMGB1 PPP2R1A PTK2 MTOR ERBB4 TUBB3 HSPA5 CXCL8 EIF2S1 VAV1 BCL2 IRS1 NEDD8 ATM LCN1 GAPDH CASP7 MAP2K1 MET MSH6 RPS6KB1 CDK6 RELA ACTB HIF1A CDC25A RAF1 PKN1 ATG12 NQO1 MARCKS PTGS2 CRK FYN ATF2 PIK3R1 SPP1 HDAC1 CCND1 IL6 CASP9 HSP90AA1 TSC2 ACACA PRKACA LCP2 CDK4 PPP2R2A MAPK1 ABL1 PDPN MAPK11 ALDH1A1 SHC1 TIMP3 PDPK1 SOCS1 JUN SGK1 CCNB1 SNCA SMAD2 TLR4 TP53 STAT1 PRKAA2 PTPN11 LIMK1 CDKN2A LRG1 IGF1R PTK2B PTPN6 PTEN MYC BAD IRAK3 VIM KIT IGFBP7 ATG5 AURKA HDAC3 NFE2L2 AR LRP6 TNF CD276 ERBB2 PRKAA1 MMP9 ESR1 BMX FGFR1 ICAM1 GSK3A NOTCH1 RET TNFRSF1A TIMP2 INPP5D AKT1 CSF1R BRAF EGFR PAK1 NFATC1 HDAC6 CHEK1 CRKL SRC RPS6KA3 MMP11 MAP3K5 CDKN1A HDAC4 SYK STAT3 BIRC5 MDM2 H4C1 BAX PDGFRB CTSB ERCC1 NOS3 ERBB3 VASP RPS6KA2 FOXO1 CHEK2 PARP1 TGFB1
Column: 41523_2025_793_MOESM6_ESM.xlsx-S5C_RPPA-Unnamed_2

Paper: PMC12361583
